Source: Rummagene, which extracts columns of genes from supplementary tables. Genes are given as human symbols even where the study used another organism, and not in the table's order.

Genes (32): ASAH1 ATP13A2 ATP1A3 C19orf12 C9orf72 CASK CIZ1 CLCN1 CLN6 CSN3 DNAJB6 DNAJC6 DNMT1 DST EARS2 EFHC1 EXOSC3 FARS2 FUS GLB1 KCTD7 LMNA PDE4D REEP1 ROGDI SACS SCN8A SLC52A3 SORL1 TFG TSPEAR TYK2
Column: v1.xml-Table_2-Gene

Paper: PMC3836167
